Paper: PMC6495472
Source: Rummagene, which extracts columns of genes from supplementary tables. Genes are given as human symbols even where the study used another organism, and not in the table's order.

Column: main.nxml--Examples_of_Potential_Therapeutic_Agents
Caption: meaningful clinical implication, as performed in other studies [33], [34], [35]. As shown in **Table 2**  Potential Target Genes Enriched in Each Molecular SubtypeBCL2DNMT3AFGFR2FLT3KITMITFTMPRSS2CDK6CDKN1AEGFRMETNRASROS1
Genes (13): BCL2, CDK6, CDKN1A, DNMT3A, EGFR, FGFR2, FLT3, KIT, MET, MITF, NRAS, ROS1, TMPRSS2
